Paper: PMC9279997
Source: Rummagene, which extracts columns of genes from supplementary tables. Genes are given as human symbols even where the study used another organism, and not in the table's order.

Column: JCLA-36-e24555.nxml--Genes
Caption: As shown in Figure 2A, 4**1**  41 cellular senescence‐related genesDUSP16EHFITSN2DUSP3HDAC4TXNIPKLMAP4K1PIK3R5YPEL3CDKN2AMAP2K7PIAS4POU5F1EZH2DGCR8TYK2BTG3SOCS1G6PDTXNDPY30AURKAPDCD10PSMD14FXR1PCGF2GAPDHPSMB5RSL1D1IL1ACDK6LIMA1CAV1SERPINE1HSPA5NEK6ASPHMAP2K1ACLYTOP1
Genes (41): PSMD14, RSL1D1, IL1A, MAP2K1, MAP4K1, POU5F1, FXR1, ITSN2, DGCR8, ASPH, ACLY, PIAS4, TXN, CDKN2A, YPEL3, SERPINE1, HDAC4, LIMA1, PIK3R5, MAP2K7, DUSP16, CAV1, TOP1, EZH2, G6PD, AURKA, BTG3, KL, PDCD10, NEK6, GAPDH, CDK6, DPY30, HSPA5, EHF, TXNIP, PSMB5, SOCS1, TYK2, DUSP3, PCGF2
